Paper: PMC8301419
Source: Rummagene, which extracts columns of genes from supplementary tables. Genes are given as human symbols even where the study used another organism, and not in the table's order.

Column: biomedicines-09-00827.nxml--Target
Caption: reported a tumor-promoting role for miRNA-495, perhaps due to the specific BC cells/tissues analyzed (**Table 2**)  OncomiRs of the C14MC in breast cancerJAM-ALuc RA; ImmunoblottingP53COX2WB; RT-PCRBioinformatics analysisRT-PCRMAGI2RERGRSU1
Genes (5): MAGI2 MT-CO2 RERG RSU1 TP53
